Paper: PMC9944073
Source: Rummagene, which extracts columns of genes from supplementary tables. Genes are given as human symbols even where the study used another organism, and not in the table's order.

Column: fnagi-14-1073905.nxml--Gene
Caption: Kb insertion containing a long (TGGAA)n stretch in patients with spinocerebellar ataxia type 31 (**Table 2**)  Other structural variants in neurodegenerative diseasesHTTJPH3FMR1ATN1ATXN1ATXN2ATXN3CACNA1AATXN7ATXN8OSATXN10PPP2R2BTBPNOP56FXNC9ORF72STMN2RFC1Parkinson’s diseaseABCA7INSWDR7XRCC5IL1RNBIN1BCKDKTAF1MAPTTOMM40PRNPBEAN1ERBB4VCP
Genes (30): ABCA7 ATN1 ATXN1 ATXN10 ATXN2 ATXN3 ATXN7 BCKDK BEAN1 BIN1 CACNA1A ERBB4 FMR1 FXN HTT IL1RN INS JPH3 MAPT NOP56 PPP2R2B PRNP RFC1 STMN2 TAF1 TBP TOMM40 VCP WDR7 XRCC5
